Paper: PMC4646636
Gene lists read by software from the paper's tables and supplementary files (Rummagene). Names were converted to human gene symbols, whatever the organism studied; row order is not kept.

Column: pone.0142633.s001.docx-0-Gene
Caption: functions, e.g. lipid and carbohydrate biosynthesis and metabolism (Table A and Table B in **S1 File**)  Management and sampling.Tail-head adipose tissue biopsy. Hind-leg muscle biopsy. The TZD preparation. RNA extraction, quality assessment, and cDNA synthesis. Primer design and evaluation. Quantitative PCR (qPCR). Relative mRNA abundance of genes within adipose tissue and muscle tissues. Western blot analysis of PPARG within adipose tissue. Table A. GenBank accession number, sequence and amplicon size of primers used to analyze gene expression by quantitative PCR. Table B. Gene symbol, gene name, and description of the main biological function and biological processes of the targets analyzed in subcutaneous adipose tissue and muscle. Table C. Sequencing results obtained from PCR products. Table D. qPCR performance among the genes measured in adipose tissue and muscle. Figure A. Summary of potential regulatory network of genes involved in insulin response in subcutaneous adipose tissue. Figure B. Summary of Diet × Time effects on regulatory network of genes involved in insulin response in subcutaneous adipose tissue. Figure C. Summary of potential regulatory network of genes involved in insulin response in muscle tissue. Figure D. Summary of Diet × Time effects on regulatory network of genes involved in insulin response in muscle tissue.(DOCX)  Click here for additional data file
Genes (26): RPS9, PCK1, ACADVL, CPT1A, GAPDH, INSR, PPARG, DGAT1, PPARD, SREBF1, SUMO1, PC, ACOX1, UXT, SLC2A4, UBE2I, DGAT2, PPARA, RPS15A, IRS1, SCD, FASN, INSIG1, ADIPOQ, MTG1, PDK4

Column: pone.0142633.s001.docx-1-Symbol; pone.0142633.s001.docx-3-Gene
Genes (21): SLC2A4, UBE2I, PPARD, PPARG, ADIPOQ, ACOX1, SUMO1, ACADVL, DGAT2, PPARA, PC, PDK4, PCK1, INSIG1, CPT1A, SCD, DGAT1, FASN, SREBF1, INSR, IRS1

Column: pone.0142633.s001.docx-2-Gene
Genes (24): DGAT2, UBE2I, MTG1, DGAT1, ACOX1, SLC2A4, PPARA, PPARG, PC, INSIG1, ADIPOQ, GAPDH, ACADVL, SREBF1, PDK4, IRS1, PCK1, PPARD, UXT, FASN, INSR, RPS15A, SCD, SUMO1
